Paper: PMC3227746
Source: Rummagene, which extracts columns of genes from supplementary tables. Genes are given as human symbols even where the study used another organism, and not in the table's order.

Column: v1.xml-Table_1-Marker
Genes (7): MMP9, ICAM3, SELE, SELP, VEGFA, MMP1, MMP3

Column: v1.xml-Table_2-Marker
Genes (6): SELP, MMP9, MMP3, ICAM3, VEGFA, MMP1
